Source: Rummagene, which extracts columns of genes from supplementary tables. Genes are given as human symbols even where the study used another organism, and not in the table's order.

Genes (53): ABCA1, ABCA10, ABCA5, ABCA6, ABCA9, ABCB4, ABCC2, ABCC9, ABCD3, ABCE1, ABCF1, SLC10A7, SLC11A2, SLC12A2, SLC12A6, SLC16A4, SLC20A2, SLC22A1, SLC22A10, SLC25A13, SLC25A26, SLC25A3, SLC27A2, SLC29A1, SLC2A2, SLC30A6, SLC30A7, SLC30A9, SLC33A1, SLC35B3, SLC37A4, SLC38A2, SLC38A6, SLC38A9, SLC39A10, SLC39A14, SLC39A6, SLC39A8, SLC3A2, SLC41A2, SLC4A10, SLC4A4, SLC4A7, SLC4A8, SLC5A6, SLC6A15, SLC6A6, SLC7A2, SLC8A1, SLC8A3, SLC9A6, SLC9A8, SLCO1B1
Column: v1.xml-Table_3-Gene

Paper: PMC4132188
